Paper: PMC11233470
Source: Rummagene, which extracts columns of genes from supplementary tables. Genes are given as human symbols even where the study used another organism, and not in the table's order.

Column: Table2.XLSX-Sheet1-ellagic_acid
Genes (24): NOTCH1, MPO, ICAM1, SHH, HMOX1, HMOX2, CYP2J2, AKT1, MAPK1, NFKB1, CASP3, BNIP3, NLRP3, NOS2, EPHX2, TNFRSF11B, PTGS2, CYP4F2, CYCS, MYLK3, VEGFA, TNF, MAPK3, NOTCH3

Column: Table2.XLSX-Sheet1-rhein
Genes (14): IKBKB, STAT3, IL6, CASP1, TNF, BAX, PARP1, KL, CASP3, IL1B, EGFR, DNMT1, DNMT3A, BCL2

Column: Table2.XLSX-Sheet1-cryptotanshinone
Genes (24): DNM1L, IKBKB, CASP9, GFAP, STAT3, CASP7, RELA, TGFB1, AR, OLR1, SMAD2, S100B, NOS2, MMP9, CYP17A1, BAX, PTGS2, AKT2, NOX4, PAX5, CASP3, PTPN11, NFKB1, GLIS3

Column: Table2.XLSX-Sheet1-3_4_5_7-tetrahydroxyflavone
Genes (64): PRSS1, JUN, RB1, IL2, TOP2A, TYR, CDK4, EGFR, ESR2, CD40LG, PIM1, MMP1, CASP3, NUF2, PTGS2, IL6, BCL2L1, GSTP1, SLC2A4, ICAM1, CCND1, MCL1, PCNA, BIRC5, TNF, MAPK14, INSR, TOP1, IL4, TP53, RELA, CASP7, VEGFA, APP, PTGS1, CDK2, XIAP, PPARG, PTGES, MAPK1, MMP2, CCNB1, MMP9, ERBB2, AR, IFNG, ESR1, MAPK3, MDM2, DPP4, CCNA2, HMOX1, GSK3B, IL10, XDH, AKT1, NFKBIA, NOS2, CASP9, NCOA2, ADCY2, CDKN1A, CA2, MET

Column: Table2.XLSX-Sheet1-3-methylquercetin
Genes (15): GSK3B, CDK2, DPP4, MAPK14, ESR1, PPARG, NOS2, PIM1, DPEP1, CCNA2, AR, PTGS2, RXRA, ESR2, PTGS1

Column: Table2.XLSX-Sheet1-eriodictyol
Genes (20): MAPK14, NOS2, NFE2L2, HMOX1, CA2, PIM1, NQO1, DPEP1, CCNA2, NCOA2, PPARG, CDK2, PTGS1, ESR1, ESR2, AR, PRSS1, PTGS2, DPP4, GSK3B

Column: Table2.XLSX-Sheet1-procyanidin_b1
Genes (22): ESR1, GSK3B, DPEP1, PKIA, NCOA2, DPP4, PPARG, ESR2, CA2, CDK2, ACHE, AR, SCN5A, CHEK1, GABRA1, NOS2, PTGS2, MAPK14, PTGS1, CCNA2, PRSS1, PIM1

Column: Table2.XLSX-Sheet1-catechin
Genes (21): CA2, CALM3, NCOA2, PTGS2, GSK3B, DPP4, PTGS1, NOS2, AR, MAPK14, ESR2, CAT, CHEK1, PIM1, HAS2, DPEP1, PPARG, RXRA, ESR1, CDK2, CCNA2

Column: Table2.XLSX-Sheet1-diosmetin
Genes (6): NFKB1, IL17A, IL2, IL1B, TNF, IL6

Column: Table2.XLSX-Sheet1-kaempferol
Genes (65): INSR, PTGS2, AHSA1, ALOX5, F7, CYP1A1, CHRM2, AKR1C3, BAX, CALM3, VCAM1, CASP3, GSK3B, JUN, AR, CCNA2, SLC6A2, AKT1, NOS2, XDH, HMOX1, DPP4, CHEK1, CYP1A2, CYP1B1, GABRA1, TNF, ESR2, GSTM1, GSTP1, CYP3A4, NR1I3, DPEP1, NR1I2, BCL2, MAPK8, ADRA1B, HAS2, DIO1, ACHE, PPP3CA, CDK1, PIM1, GSTM2, PTGS1, IKBKB, ICAM1, PSMD3, CDK2, AHR, ESR1, NCOA2, STAT1, SLPI, MAPK14, CA2, SLC2A4, PPARG, RELA, MMP1, SELE, PGR, CHRM1, POLD1, PRSS1

Column: Table2.XLSX-Sheet1-quercetin
Genes (161): MAPK14, CDK2, CCNB1, CYP1B1, JUN, ACAA2, TP53, CYP1A2, AHR, GJA1, MGAM, HMOX1, MMP2, XDH, CASP8, COL1A1, PLAU, ACHE, HSPB1, SERPINE1, EIF6, NCF1, RASA1, MYC, RAF1, E2F2, DUOX2, CXCL8, ALOX5, TGFB1, HAS2, CDKN2A, AKT1, RUNX2, SOD1, NKX3-1, INSR, SOD3, GSTM1, CDKN1A, PPARA, ESR2, CLDN4, CYP3A4, DCAF5, GABRA1, PLAT, SPP1, PRSS1, VEGFA, AKR1B1, AR, PTEN, ACACA, ERBB3, BMP2, PPARD, MAOB, PTGER3, CYP1A1, DPEP1, RASSF1, BAX, CASP9, PRKCA, CRP, HK2, CCNA2, IRF1, IL1B, PSMD3, ERBB2, CXCL10, SLC2A4, MMP1, MAPK3, ESR1, POR, SELE, BCL2L1, MPO, CHEK2, VCAM1, BCL2, FOS, ICAM1, ABCG2, GSK3B, MAPK1, IL10, HERC5, NCOA2, CXCL11, E2F1, TOP1, THBD, TOP2A, RELA, HSF1, PON1, SCN5A, NOS3, KCNH2, PARP1, RB1, EGF, PIM1, CTSD, AHSA1, GSTM2, PTGS1, BIRC5, F7, CAT, IGFBP3, GSTP1, IFNG, NR1I2, DIO1, HSPA5, CCND1, CASP3, COL3A1, HIF1A, CHUK, POLD1, MMP3, CDK1, NOS2, IL1A, NQO1, NR1I3, PPARG, NFE2L2, F3, CAV1, DPP4, CD40LG, RXRA, NPEPPS, CHEK1, SULT1E1, EGFR, ODC1, ELK1, CXCL2, ADRB2, TNF, MMP9, PTGS2, RUNX1T1, ACP3, STAT1, PCOLCE, NFKBIA, IL6, CA2, IL2, PRKCB, CCL2, IGF2

Column: Table2.XLSX-Sheet1-oroxylin_a
Genes (33): GSK3B, DPEP1, IL6, NCOA2, PRSS1, PDE3A, ADRA1B, CCNA2, CYP2C9, ADRB2, RXRA, ESR2, PPARG, PTGS2, DPP4, POLD1, NCOA1, CA2, CDK2, AR, PKIA, MAPK14, CYP1A2, NOS2, BCL2, PTGS1, CASP3, SCN5A, CDK7, CCNB1, PIM1, CDK1, ESR1

Column: Table2.XLSX-Sheet1-tricin
Genes (21): SCN5A, CA2, ESR2, PRSS1, PTGS1, PTGS2, CCNA2, PPARG, AR, GSK3B, PIM1, DPEP1, NOS2, SULT1E1, F7, ESR1, CALM3, MAPK14, DPP4, NCOA2, CDK2

Column: Table2.XLSX-Sheet1-tectorigenin
Genes (28): AR, TIMP3, NPEPPS, IGF1, CALM3, NCOA1, CDK2, PTGS1, ESR1, PTGS2, CHEK1, IL1B, EGFR, MAPK14, PIM1, PPARG, GSK3B, SPDEF, CCNA2, CA2, TERT, TEP1, NOS2, PTGER3, RXRA, ESR2, PRSS1, AKR1B1

Column: Table2.XLSX-Sheet1-formononetin
Genes (34): CHRM1, DRD1, HSD3B1, SIRT1, CA2, ADRB2, IL4, ESR1, NOS2, CHEK1, AR, RXRA, CDK2, GSK3B, ADRA1D, DPP4, SLC6A3, MAPK14, PRSS1, JUN, MAOB, HSD3B2, ATP5F1B, PTGS1, PKIA, DPEP1, SLC6A4, PPARG, PIM1, PDE3A, ESR2, ACHE, CCNA2, PTGS2

Column: Table2.XLSX-Sheet1-aurapten
Genes (22): AR, PCNA, PDE3A, RXRA, DPP4, CHRM1, ADRA1B, NOS2, PTGS2, KDM1B, CA2, LTA4H, MMP8, ADRB2, ABCB1, CCND1, ESR1, PPARG, KDM1A, MAOB, SCN5A, MAOA

Column: Table2.XLSX-Sheet1-beta-sitosterol
Genes (48): TGFB1, ACHE, CHRNA2, CHRNA7, PIM1, CCNA2, OPRM1, BAX, PRSS1, PRKCA, SCN5A, NOS2, CA2, MAPK14, PTGS2, JUN, CASP8, BCL2, PTGS1, AR, CHRM1, ADRA1B, CHRM3, MAP2, PGR, CHRM4, ESR2, CDK2, DPEP1, PON1, GABRA1, ADRB2, GSK3B, CHEK1, DRD1, ADRA1D, NR3C2, ESR1, PPARG, NR3C1, KCNH2, DPP4, CHRM2, CASP3, NCOA2, PDE3A, SLC6A4, CASP9

Column: Table4.XLSX-Sheet1-node
Genes (85): MPO, HIF1A, NFKB1, ALOX5, MMP2, CCL2, CAT, CAV1, IL2, PTGS1, ADRB2, MMP9, NFE2L2, EGF, PPARA, IKBKB, IFNG, PPARG, ICAM1, DPP4, TNF, PRSS1, IL17A, CHUK, BCL2, IL10, NOS2, STAT1, CRP, TERT, IL4, SELE, VCAM1, MMP1, GSK3B, COL18A1, IL1B, F3, IL6, THBD, SERPINE1, PON1, NOS3, NR3C1, IGF1, ABCB1, FOS, STAT3, TNFRSF11B, MAPK14, CASP3, CASP1, CXCL2, SLPI, SOD1, RELA, NFKBIA, NCF1, COL1A1, PLAT, MAPK8, AKT1, ESR1, CXCL10, EGFR, SIRT1, TGFB1, CASP8, CXCL8, NLRP3, ACE, PTGS2, SPP1, TP53, MMP3, MAPK1, IL1A, IRF1, XIAP, JUN, PTEN, MMP8, APOE, HMOX1, CD40LG
